Gene lists read by software from the paper's tables and supplementary files (Rummagene). Names were converted to human gene symbols, whatever the organism studied; row order is not kept.

Genes (17): EGFR, RET, IDH1, FBXW7, STK11, FGFR3, PIK3CA, APC, CSF1R, TP53, ERBB4, SMARCB1, HRAS, MPL, KDR, PDGFRA, FLT3
Column: pone.0113110.s002.xlsx-Table_S1-Unnamed_1
Caption: genes, covering ∼2800 COSMIC mutations in the AmpliSeq Cancer Hotspot Panel (Table 2 and **S1**)  Complete list of sequence variations in MLS cell lines. (XLSX)  Click here for additional data file

Paper: PMC4231113
